Paper: PMC10815569
Source: Rummagene, which extracts columns of genes from supplementary tables. Genes are given as human symbols even where the study used another organism, and not in the table's order.

Column: genes-15-00091.nxml-Table_2-Genetic_Disorder
Genes (5): DNAJB11, SEC61A1, REN, UMOD, MUC1
